Source: Rummagene, which extracts columns of genes from supplementary tables. Genes are given as human symbols even where the study used another organism, and not in the table's order.

Genes (60): VAT1 FBL NRN1 CCDC85C IFT27 UST SLC6A9 POGK MAP4K4 PPP2R5B SLCO3A1 ADAMTS2 CHN2 HMBOX1 PHYHD1 GFAP KIF5B SLC6A12 KCNJ10 SEMA4A CMTM3 ARHGEF40 SDHAF1 ITGB5 CSRP1 GNG12 SPCS1 ANLN RYBP MCM7 PAFAH1B3 COL25A1 ANKRD40 INTS13 RGS4 SCG3 WSCD1 ELK1 EZR RHOQ UNC5C CDK18 ITPKB SCGN PCCB ALDH1A1 KIF5A TNS3 MAP7 SPON2 AK4 PRMT8 QDPR PLXDC2 RNF130 NWD1 CARHSP1 SLC25A18 SAMD4A GEM
Column: media-1.xlsx-Table_S4-Unnamed_1

Genes (39): ANLN ADAMTS2 SLC6A9 SEMA4A CSRP1 ELK1 CARHSP1 GEM SPON2 SCG3 PCCB POGK COL25A1 PRMT8 RGS4 PAFAH1B3 NRN1 AK4 SCGN KIF5A GFAP KIF5B ANKRD40 SAMD4A PLXDC2 SLC6A12 IFT27 KCNJ10 UNC5C RYBP SLC25A18 SDHAF1 RNF130 TNS3 ALDH1A1 VAT1 UST WSCD1 RHOQ
Column: media-1.xlsx-Table_S6-Unnamed_1

Paper: PMC11142188
